Paper: PMC1779489
Source: Rummagene, which extracts columns of genes from supplementary tables. Genes are given as human symbols even where the study used another organism, and not in the table's order.

Column: bcr1614-S2.xls-Local_recurrence_training-Symbol; bcr1614-S2.xls-Non_local_recurrence_training-Symbol; bcr1614-S2.xls-Validation-Symbol
Caption: Additional file 2An Excel file containing the expression data for the 70 genes for all patients (training (local recurrence and non-local recurrence) and validation set separately) and the calculated 70 genes local recurrence centroid data and correlation values for all patients to this centroid  Click here for file
Genes (37): AP2B1 BBC3 CCN4 CCNE2 CDC42BPA CENPA CMC2 COL4A2 DCK DTL ECI2 ECT2 ESM1 EXT1 FGF18 FLT1 GMPS GNAZ GSTM3 IGFBP5 MCM6 MMP9 MS4A7 NDC80 NMU ORC6 OXCT1 PALM2AKAP2 PRC1 RAB6B RFC4 SCUBE2 SERF1A SLC2A3 STK32B TGFB3 UCHL5

Column: bcr1614-S8.xls-PAM_Output-Unnamed_1
Caption: Additional file 8An Excel file containing the results from the PAM analysis  Click here for file
Genes (424): A2M ABCC3 ACAA2 ACADS ACAT2 ACO2 ACOX2 ACSL1 ADD3 AIG1 AK3 ALAD ALG5 ANXA5 APBB3 APOBEC3B APPBP2 AREG ARHGAP15 ARHGEF16 ARL5A ASS1 ATP1B3 ATP5MC1 ATP5PB AURKA AZGP1 B2M BBC3 BCKDK BCL2L1 BEX3 BHLHE40 BIN2 BIRC5 BPTF C1QA C1QB C1S C4A C4B CACNG4 CALCOCO2 CANX CARTPT CBFA2T3 CBFB CBR3 CBX6 CCDC47 CCL13 CCL18 CCL21 CCL3 CCL4 CCL5 CCNB2 CCNE2 CCR7 CCT2 CD19 CD247 CD2BP2 CD53 CD74 CDC25B CDC6 CDH1 CDK2AP2 CDKN1C CDKN2C CEBPD CELSR1 CENPA CFB CFHR1 CHGA CHRD CHTF18 CLASRP CLDN3 CLTC CMC2 COA3 COL15A1 COL4A5 CPT1A CSNK1A1 CSTA CTDSP2 CTSS CXCL10 CXCL13 CXCL14 CXCL9 CXCR3 CXCR4 CYB561 CYBB CYTIP DAPK1 DCK DDAH2 DDX17 DDX39A DECR2 DEGS1 DELE1 DHRS4 DNAJB9 DNAL4 DOCK2 DPP3 DPYSL2 DUSP1 DUSP2 DUT DYRK2 EDF1 EDN2 EEF1A1 EFNA1 EFNA4 EGR1 EGR2 EIF1 EIF4B ELF3 EMG1 EPHX2 EREG ESR1 ETFA ETFB EVL FAH FAM162A FCGR3B FGL2 FHL2 FKBP3 FLI1 FMO1 FMOD FNTB FST FZD6 GADD45G GATA3 GATM GBP1 GBP2 GCH1 GGH GJA1 GLI3 GLYR1 GPER1 GPR183 GPRIN2 GSTT1 GTPBP6 GZMK H1-2 H2AC18 H2AC7 H2AC8 H2BC12L H2BC21 H3-3B H3C2 HERPUD1 HEY1 HIRIP3 HLA-A HLA-B HLA-DMB HLA-DPA1 HLA-DQB1 HLA-DRB1 HLA-E HNRNPA0 HRK HSBP1 HSPA2 HSPH1 HTATSF1 IDI1 IDO1 IGDCC3 IGFBP5 IGL IGLL1 IGSF1 IL10RA IL15RA IL2RB IL7R INPP5J INTS2 ISG15 ISG20 ITM2C KAT2A KCNH2 KCNQ1 KIF2C KLF10 KLHL2 KLK12 KLK7 KPNA2 LAMP3 LCP1 LCP2 LGR4 LILRA4 LMNB1 LPIN2 LRRC59 LTB LY6D LYZ MAD2L1 MAGEA1 MB MBTPS1 MDFI ME1 MGAT4A MICB MMD MMP1 MMP3 MMP7 MPDZ MPHOSPH6 MPI MRPS30 MSMB MSRB1 MSRB2 MT1E MT1G MTX1 MUC1 MX1 MX2 NAT1 NBPF14 NCKAP1L NELL2 NFIC NLGN2 NME1 NME2 NOP53 NPTN NQO1 NR4A1 NRAS NTN4 NUDT2 OLFM1 ORC6 ORM1 P3H4 PCDHA10 PCDHA7 PCNA PDE6B PDZK1 PER1 PFAS PFKP PGR PHB1 PHGDH PHKB PHLDA2 PIM2 PIP5K1B PLA2G7 PLXNA2 POMT1 PON2 POU2AF1 PPID PRDX1 PRDX2 PROM1 PSMB2 PSMB8 PSMC5 PSMD11 PSMD12 PSMD3 PSMD7 PSPH PTP4A1 PTPRC PTPRCAP PTPRN2 PTTG2 RAB13 RAB5C RANGRF RAP1A RAP1B RBBP8 RCN2 RHBDL1 RHOG RIPK2 RNASE4 ROR2 RPL23 RPL32 RPL37A RPLP1 RPS6KB1 RRM1 RTN3 SCPEP1 SCUBE2 SDC2 SDHAF3 SEC14L2 SELENBP1 SELENOK SERPINA3 SET SH2D2A SH3BGR SIX1 SLC1A3 SLC1A4 SLC25A12 SLC26A3 SLC2A8 SLC31A2 SLC35B1 SLC3A2 SLC5A3 SNF8 SNRPA1 SNX10 SPAG5 SPRY2 SQLE SRPRB SRSF6 STAR STARD10 STARD3 STAT1 STAT3 STEAP1 STX6 STXBP1 SYT7 TAF15 TALDO1 TAP1 TARS1 TCEAL1 TCN1 TCP1 TDP2 TEX2 TFAP4 TFF1 TFPI2 THBS4 TM9SF2 TMED2 TMPRSS4 TMX4 TNFSF10 TNNT1 TOB1 TRA2B TRH TRIM22 TRIOBP TRIP11 TRIP6 TRMT5 TRPS1 TSC2 TSPAN15 TSPAN8 TSPAN9 TUBG2 TUFT1 TYMS UBD UBE2S UBL3 UFD1 UGT2B11 UQCRC2 USP1 USP10 USP18 USP6 UTP3 VAV3 VBP1 VCAM1 VEGFA VGF WDR18 WIF1 WNT2B WNT5A WT1 WWOX YWHAQ ZBTB16 ZMPSTE24 ZMYM3 ZNF22 ZNF239

Column: bcr1614-S4.xls-BCT_LR_training-Symbol; bcr1614-S4.xls-BCT_no_LR_training-Symbol; bcr1614-S4.xls-BCT_LR_validation-Symbol; bcr1614-S4.xls-BCT_no_LR_validation-Symbol
Caption: Additional file 4An Excel file containing the expression data for the wound signature genes for all patients (training (local recurrence and non local recurrence) and validation set separately) and the calculated wound signature local recurrence centroid data and correlation values for all patients to this centroid  Click here for file
Genes (243): ACSL3 ACTG2 ACTL6A ADAMTS1 ADD3 AIMP2 APOD APP ARHGEF3 ARMCX3 ATP6V0A1 AXIN2 BBC3 BCCIP BCL6 BHLHE40 BLTP1 BRCA2 CAMLG CBX1 CCT8 CD82 CDK2 CDKN1C CENPN CFB CHEK1 CKLF CLCN6 CLIC2 CMC2 CNTNAP1 COPS6 CORO1C COX17 CPAP CPNE5 CRTAP CSF1 CST3 CTNS CTSF CYP27A1 DAB2 DCK DEPP1 DHFR DNM1 DPYSL2 DUT DYNLT1 EEF1E1 EIF2AK1 EIF4EBP1 EIF4G1 ELOC EMC1 EMP2 ENO1 EPHB1 ERLIN1 ERRFI1 EXOSC8 EZR F10 F3 FABP3 FADS1 FADS2 FAM216A FARSA FARSB FCGRT FDPS FLNC GABBR1 GATM GGH GLRX3 GLS GNG11 GPLD1 GSN H2AZ1 HAS2 HDAC5 HMGCS1 HMGN2 HNRNPA2B1 HNRNPR ID2 ID3 IDI1 IFRD2 IGBP1 IL1R1 IL6ST IL7R INSIG1 ISCU ITGA6 ITPKB JAG1 KDM5B KHNYN KIT KRR1 LDB1 LDLR LIPA LMNB2 LOXL2 LPIN1 LSM3 LSM4 LSS LUM MAF MAP3K8 MAPRE1 MBP MCM3 MCM7 MCTS1 MEF2D MET MFGE8 MNAT1 MRPL12 MRPL37 MRPS28 MSMO1 MSN MT3 MTHFD1 MVD MXI1 MYBL1 MYBL2 MYCBP MYL6 NCOA3 NME1 NOP16 NPTN NUDT1 NUP107 NUP58 NUTF2 NYNRIN PAICS PDAP1 PDIA4 PDK2 PFKP PITPNC1 PKIG PLA2R1 PLAAT4 PLAUR PLD3 PLG PLK4 PLOD2 PLXNB1 PNN PNRC1 POLE2 POLR3K POR PPIH PRUNE2 PSMA7 PSMC3 PSMD12 PSMD14 PSMD2 PTPRU PURB REV3L RFC3 RHOC RNASEH2A RNF138 RPN1 RPP40 RUVBL1 SATB1 SCD SDC1 SELENBP1 SERPING1 SESN1 SFTPB SLC16A1 SLC25A5 SLC40A1 SLC5A3 SLPI SMC2 SMS SNRNP70 SNRPA SNRPA1 SNRPB SNRPC SNRPD1 SNRPE SQLE SQOR SRM SRSF2 SSR3 STK17A SVIL TAGLN TIMP2 TNFAIP2 TNFAIP8 TNFRSF12A TNFSF12 TOMM40 TPM1 TPM2 TRA2B TRIM22 TSC22D1 TUBA4A TUBG1 UAP1 UBE2J1 UMPS VAMP4 VASH1 VDAC1 VTA1 WBP2 WDHD1 ZBTB17 ZKSCAN1 ZMYM4 ZNF219 ZNRD2

Column: bcr1614-S3.xls-Local_Recurrence_training-Symbol
Caption: Additional file 3An Excel file containing the expression data for the hypoxia genes for all patients (training (local recurrence and non-local recurrence) and validation set separately) and the calculated hypoxia local recurrence centroid data and correlation values for all patients to this centroid  Click here for file
Genes (110): ADM ALKBH1 ANGPTL4 ARFGEF3 ARL6IP1 ARRDC3 BHLHE40 BHLHE41 BNIP3L BRCA2 C14orf132 CA9 CAV1 CCL28 CCNG2 CDK18 CKB CLEC2B CNTNAP1 CRABP2 CSRP2 CTSF CXCR4 DDIT4 DEPP1 DPYSL2 DPYSL4 DST DUSP10 EGLN3 ENPP3 ERO1A EXOSC4 FAM13A FAM162A FBXO32 GAL3ST1 GNRH1 GPI GPRC5A GYS1 HAUS6 HEMGN HIPK1 HK2 HLA-DRB5 IGFBP3 INSIG2 ITPR1 JAG2 KDM3A LDHA LDHC LNPK LOX LPIN2 MKNK2 MPP2 MSH2 NAB2 NARF NAV2 NDRG1 NF1 OCIAD1 OLR1 P4HA1 P4HA2 PDK1 PFKFB3 PFKP PGK1 PIAS2 PIK3R4 PLEKHA2 PLIN2 PLOD1 PLOD2 PLXNB3 PMP22 POU5F1 PPFIA4 PPL PPP5C PRODH RAB20 RNASE4 RTTN SEMA4B SERPINE1 SLC16A3 SLC1A6 SLC2A1 SLC2A3 SLC6A3 SLC6A8 SOX4 SRGAP2 STC1 STC2 STRBP SULT4A1 THOP1 UBE2O UFL1 VTA1 WIPF1 WSB1 ZEB2 ZNF292

Column: bcr1614-S3.xls-Training_all-Symbol; bcr1614-S3.xls-Validation_all-Symbol
Genes (84): ADM ANGPTL4 ARFGEF3 ARL6IP1 ARRDC3 BHLHE40 BNIP3L BRCA2 C14orf132 CA9 CCL28 CCNG2 CKB CLEC2B CNTNAP1 CRABP2 CSRP2 CTSF CXCR4 DDIT4 DEPP1 DPYSL2 DPYSL4 DST DUSP10 EGLN3 ENPP3 EXOSC4 FAM13A FAM162A GAL3ST1 GPI GPRC5A GYS1 HEMGN HIPK1 HK2 HLA-DRB5 IGFBP3 INSIG2 LDHA LDHC LNPK LOX LPIN2 MPP2 MSH2 NAB2 NAV2 OCIAD1 OLR1 P4HA2 PDK1 PFKFB3 PFKP PIAS2 PIK3R4 PLEKHA2 PLIN2 PLOD1 PLOD2 PMP22 POU5F1 PPFIA4 PPP5C RAB20 RTTN SEMA4B SLC16A3 SLC1A6 SLC2A3 SLC6A3 SLC6A8 SOX4 STC1 STC2 STRBP SULT4A1 THOP1 UBE2O UFL1 VTA1 WSB1 ZNF292
